Paper: PMC10544847
Gene lists read by software from the paper's tables and supplementary files (Rummagene). Names were converted to human gene symbols, whatever the organism studied; row order is not kept.

Column: v1.xml-Table_II-Unnamed_0
Genes (21): ATM ATR AXIN2 BRCA1 BRCA2 BRIP1 CHEK2 EGFR EPCAM FANCA GEN1 HOXB13 MLH1 MSH2 MSH6 NBN PALB2 PMS2 RAD51C RAD51D TP53
